Paper: PMC9291090
Gene lists read by software from the paper's tables and supplementary files (Rummagene). Names were converted to human gene symbols, whatever the organism studied; row order is not kept.

Column: CGE-100-551.nxml--Gene_names
Caption: A total of 1**2**  The 20 identified genes with FDR < 0.05 using ProxECATPALD1LRP1BCOL4A2CYLC2ZFYVE9BRD3AHDC1MCM5KCNAB2DMBT1MYRFLSGSM3IGF2BP3HN1BRD4RIF1SGK2LAMB4NYAP1BMPER
Genes (28): CCDC40, ATP8B3, KRT77, MUC19, BTN2A1, ANO7, HOMEZ, KLHL35, HSD3B1, COL6A6, GFY, COL6A5, DRD4, RETSAT, PRB3, PKM, ZNF880, RBM33, SAMD1, ATXN2, HMCN2, ZNF667, TEX15, CELSR1, ULK4, DNAH14, IQGAP3, CCDC7

Column: CGE-100-551.nxml--Gene_name
Caption: A total of 1**2**  The 20 identified genes with FDR < 0.05 using ProxECATPALD1LRP1BCOL4A2CYLC2ZFYVE9BRD3AHDC1MCM5KCNAB2DMBT1MYRFLSGSM3IGF2BP3HN1BRD4RIF1SGK2LAMB4NYAP1BMPER
Genes (20): NYAP1, DMBT1, BRD4, SGK2, IGF2BP3, LRP1B, AHDC1, MCM5, SGSM3, ZFYVE9, CYLC2, RIF1, JPT1, PALD1, MYRFL, BRD3, LAMB4, KCNAB2, COL4A2, BMPER
